Paper: PMC10121712 (part 3 of 38)
Source: Rummagene, which extracts columns of genes from supplementary tables. Genes are given as human symbols even where the study used another organism, and not in the table's order.

Column: 41467_2023_37437_MOESM13_ESM.xlsx-i_Microglia_ADADvssAD-Unnamed_0; 41467_2023_37437_MOESM13_ESM.xlsx-i_Microglia_ADADvssAD-gene
Caption: each cell type. Conversely, TREM2 samples have more overexpressed than underexpressed genes (Supplementary Datasets **10**)  Supplementary Dataset 10
Genes (1395): AAMP ABCA7 ABHD11 ABHD12 ABHD12B ABHD14B ABHD18 ABHD3 ABLIM2 ABRAXAS1 ACER2 ACIN1 ACOT9 ACSM3 ACTR2 ACTR3B ADA2 ADAMTS19 ADAMTSL4 ADAP2 ADCK1 ADCY7 ADGRE2 ADGRG1 ADGRG2 ADHFE1 AEBP1 AEN AFF1 AFG3L2 AGAP3 AGBL5 AGO4 AGRN AHNAK2 AIDA AIMP2 AKAP17A AKAP7 AKR1A1 ALDH1A2 ALG3 ALKBH2 ALKBH4 ALOX5 ANAPC15 ANAPC16 ANGEL1 ANGPT2 ANKAR ANKH ANKMY2 ANKRD12 ANKRD13A ANKRD27 ANKUB1 ANTXR1 ANXA4 AP1B1 AP5M1 APEX1 APH1B APLF APMAP APP APPL1 AQP11 ARAP1 ARAP3 ARHGAP12 ARHGAP25 ARHGAP26 ARHGAP27 ARHGAP30 ARHGAP4 ARHGAP5 ARHGEF17 ARHGEF3 ARID1B ARID3B ARL16 ARL4A ARMCX4 ARMH3 ARRDC2 ARSG ASB14 ASB16 ASCC3 ASH2L ASIC2 ASTE1 ASXL1 ATF6B ATL2 ATP11C ATP1A1 ATP1B1 ATP2C1 ATP6V1C1 ATP6V1D ATP8B1 ATP8B4 ATPSCKMT ATRX ATXN2 AXL AZIN1 B3GALNT1 B3GALNT2 B3GALT4 B3GLCT B4GALT1 BACE2 BACH1 BAG3 BANP BAX BAZ2B BCAR1 BCL2L1 BCL2L14 BDH1 BEAN1 BHLHE41 BIRC6 BLTP1 BMI1 BMP2K BTBD7 BTBD9 BTF3L4 C11orf65 C1RL C3orf49 C3orf70 C5AR2 C6orf89 CA2 CACFD1 CACYBP CAMK1D CAMKK2 CAPN1 CAPZA1 CARMIL1 CASP7 CBR3 CC2D2A CC2D2B CCDC30 CCDC39 CCDC59 CCDC62 CCDC85B CCDC88A CCDC91 CCDC97 CCM2 CCNA2 CCNB1IP1 CCND2 CCNG2 CCNJ CCNYL1 CCT3 CCT4 CCT5 CCT8 CCZ1B CD14 CD300A CD40 CD6 CD83 CD93 CDC42EP4 CDC42SE2 CDH23 CDK18 CDKN2C CEACAM1 CEACAM21 CEBPB CENATAC CEP290 CEP68 CERS6 CFAP100 CFAP70 CFAP92 CFLAR CHCHD7 CHCT1 CHD3 CHORDC1 CHRM5 CHST1 CHST11 CHST15 CHSY1 CHURC1 CIRBP CISD3 CKS2 CLASP1 CLDN9 CLEC7A CLIP2 CLK1 CLOCK CLTA CMYA5 CNIH2 CNN3 CNOT10 CNOT2 CNOT6L COBLL1 COCH COL19A1 COL9A2 COQ10A COQ2 CP CPAMD8 CPED1 CPNE1 CRLF1 CRLF3 CRYL1 CSF2RA CSF3R CSTPP1 CTCF CTSC CTSO CUEDC1 CUEDC2 CUL2 CUTA CWF19L2 CXXC5 CYB5B CYB5R1 CYP27A1 CYP27C1 CYP39A1 CYP3A5 CYSTM1 CYTH4 CYTL1 D2HGDH DCAF1 DCAF5 DCDC1 DCLK1 DCPS DCTN4 DDB2 DDHD2 DDI2 DDOST DDX17 DDX3Y DDX50 DEDD2 DEK DENND2A DENND3 DENND4A DENND6A DEUP1 DEXI DGKE DHDDS DHFR DHODH DHRS7B DHTKD1 DHX30 DHX32 DHX57 DIO1 DISC1 DLEU7 DNAH17 DNAJA1 DNAJA4 DNAJB1 DNAJB2 DNAJB6 DNAJC17 DNAJC27 DNAJC30 DNASE1L1 DNASE1L2 DNM1L DNM2 DOCK10 DOK3 DPF1 DPH6 DRC2 DRG1 DSC2 DTNB DUOX1 DUSP1 DUSP10 DUSP26 DYRK1A E4F1 EBI3 EBP EBPL EDA2R EDARADD EDC3 EDDM13 EDEM2 EFCAB7 EFEMP1 EFTUD2 EGR1 EIF2B3 EIF2B5 EIF3B EIF4B EIF4G2 ELOVL5 ELOVL6 ELP6 EMC7 EMID1 ENGASE ENO4 ENOPH1 ENPP4 ENTPD1 ENTPD5 ENTPD7 EPHB3 EPS15 ERC1 ERC2 ERG28 ETFA ETS2 ETV6 EVA1B EXD3 EXOC5 EXOC6 EXT1 EXTL1 EYS FAHD1 FAM107B FAM114A1 FAM13B FAM168A FAM177B FAM184B FAM217A FAM228B FANCF FBXL13 FBXL14 FBXL18 FBXL2 FBXO32 FBXO4 FBXW11 FCGR1A FCGR3A FCHSD1 FEM1C FGD2 FGFR1 FGL2 FHDC1 FILIP1L FIRRM FKBP14 FKBP4 FKTN FLNA FLOT1 FLVCR1 FN3KRP FNBP4 FOXN3 FPR1 FSD2 FTCDNL1 FTL FUCA1 FUS FXR1 GAB2 GAB3 GABRA1 GABRG2 GAD1 GAGE10 GALNT2 GALNT6 GAR1 GAS6 GATAD2A GATM GCNA GCNT2 GCNT7 GFAP GGNBP2 GIMAP4 GIMAP7 GIPC2 GKAP1 GLI3 GLIPR1L1 GLMN GLS GLS2 GMFG GNAS GNE GOLGA6L9 GOLGA8A GOLGA8B GOT1 GOT2 GPANK1 GPBP1 GPHRB GPN1 GPR132 GPR153 GPR160 GPR22 GPR82 GPR85 GPRASP3 GPX7 GRAPL GRB2 GRID2IP GRIK1 GRK3 GRN GSTM4 GTF2IRD2 GTF3C2 GTF3C3 GUSB H2BC18 H4C5 HAMP HAVCR2 HBP1 HDAC4 HDGF HDHD3 HDHD5 HEATR3 HEATR5B HEPN1 HERC4 HFE HGSNAT HIBCH HIF3A HIKESHI HIVEP3 HK1 HLA-DQA1 HMGB1 HMGN4 HMGXB4 HMOX1 HMOX2 HNMT HNRNPA2B1 HNRNPU HP1BP3 HPN HPSE HRH2 HRH4 HSD17B1 HSD17B4 HSP90AA1 HSP90AB1 HSPA1A HSPA1B HSPA1L HSPA4 HSPA4L HSPA6 HSPA8 HSPA9 HSPB1 HSPD1 HSPE1 HSPE1-MOB4 HSPH1 HUNK IAH1 IBTK ICA1 ID3 IDH3A IER3 IER5 IFT122 IFT57 IGF2BP3 IGSF21 IGSF6 IKBKB IKBKE IKZF2 IKZF3 IL17RA IL18 IL1RAP IL27 IL4R IMMP1L IMMT IMP4 IMPA2 INF2 INKA2 INO80 INPP5A INSYN2B INTS10 INTS12 IPO7 IQCH IREB2 IRF2BP2 ITCH ITGA9 ITGAM ITGB1 ITGB3BP ITM2C ITPA ITPKC JMJD6 JOSD2 JPH1 JUN JUND KANSL1L KATNAL2 KATNB1 KCMF1 KCNC1 KCNJ13 KCNK13 KCNMB1 KCNQ3 KCTD5 KDM1B KDM3B KDM5A KHDRBS1 KIAA0319L KIF1A KLF15 KLF3 KLHDC1 KLHL2 KLHL25 KLHL5 KLRD1 KPNA3 KSR1 KTN1 LANCL2 LARP4B LATS1 LCLAT1 LCP1 LDAF1 LDLRAD4 LENG9 LEPR LETMD1 LGALS1 LGALS3 LHFPL3 LHX4 LINGO1 LIPE LPAR6 LPCAT3 LRIF1 LRIG1 LRRC27 LRRC9 LRRFIP2 LRRN3 LSR LST1 LTBR LTC4S LYG2 LYN LYPLA1 LYSMD1 MACO1 MAFB MAGEF1 MAK MAK16 MALRD1 MAML3 MAN2B1 MAP10 MAP2K1 MAP2K5 MAP3K8 MAP4K3 MARCHF2 MARCHF3 MARCHF9 MARCOL MAX MAZ MBD2 MBD5 MBNL2 MBOAT2 MCF2L2 MCU MDC1 MDM2 MED14 MEI4 MERTK METTL21A METTL26 MFAP3L MFF MFSD1 MGAT4A MGME1 MGRN1 MIB1 MIB2 MICU1 MIF4GD MILR1 MITD1 MKNK1 MKNK2 MKRN2OS MLANA MLF2 MLX MLXIP MMP24 MNAT1 MNDA MOCS2 MOGS MORC3 MOXD1 MPG MRAS MROH6 MROH8 MRPL27 MRPL3 MRPS21 MRPS6 MRRF MS4A14 MSH3 MSI2 MSN MT-ATP6 MT-ATP8 MT-CO2 MT-CO3 MT-CYB MT-ND1 MT-ND2 MT-ND3 MT-ND4 MT-ND4L MT-ND5 MTCH2 MTCL2 MTCP1 MTHFD1 MTMR4 MTSS1 MTUS1 MUSK MVB12B MYADM MYEF2 MYH11 MYH14 MYH9 MYO1E MYO1F MYOM1 MZF1 NAA16 NAA25 NAGLU NAIP NANP NANS NCBP2AS2 NCKAP5L NCOA2 NCOA7 NDUFA5 NDUFAF6 NDUFAF8 NDUFB1 NDUFB7 NEDD4L NEFL NEFM NEK6 NEXMIF NFAT5 NFATC2IP NHLRC3 NIPAL2 NIPBL NKRF NLN NLRP3 NMD3 NME9 NOCT NOL9 NOMO2 NPC1 NPC1L1 NPEPL1 NPLOC4 NR1D1 NR2C2AP NR2F1 NR3C1 NRP1 NRP2 NSD1 NSG2 NSMCE1 NSRP1 NT5C NT5C3A NTAQ1 NUDC NUDT2 NUDT9 NUFIP2 NUMB NUP42 NUP93 ODF2 OLFM2 OMD OMG OPRM1 ORAI2 ORMDL1 OSBP OSBPL3 OSBPL8 OSCP1 OSGEP OSGIN2 OSTF1 OTULIN OVOL2 P4HA1 P4HA2 P4HTM PAAF1 PACSIN2 PAFAH1B1 PALD1 PAOX PAPOLA PAPOLG PAQR3 PARD3 PARP2 PARP8 PARPBP PARVB PBRM1 PCBD1 PCBD2 PCBP1 PCBP3 PCF11 PCGF3 PCNX2 PCSK1 PCYOX1L PDE4DIP PDE5A PDIK1L PDLIM5 PDS5B PDXDC1 PDZRN3 PEA15 PELI1 PEX14 PFAS PFDN1 PFKFB3 PFN1 PGPEP1 PHACTR1 PHACTR2 PHACTR4 PHC2 PHF1 PHKA2 PHTF1 PHTF2 PHYKPL PIAS2 PIGC PIGL PIGU PIGX PIK3AP1 PIK3CA PIK3CD PIK3R1 PINK1 PIP5K1A PISD PITPNA PITPNM3 PKD2 PKD2L2 PKDCC PLA2G4A PLAA PLAC8 PLAT PLCG2 PLCL2 PLEKHA1 PLEKHA6 PLOD1 PM20D2 PMAIP1 PNISR PNLDC1 PNRC1 POFUT2 POLB POLE2 POLR1B POLR1G POLR2D POLR3F POLR3H POM121 POMGNT1 POP1 PP2D1 PPA1 PPARG PPARGC1B PPIB PPID PPIL1 PPIL3 PPM1L PPME1 PPP1R15A PPP1R35 PPP1R9B PPP3CB PPP3CC PPP6C PPP6R2 PRAM1 PREX1 PRIM2 PRKACB PRKCSH PRKD1 PRKD3 PRKRIP1 PRMT7 PRMT9 PRNP PROCR PROS1 PROSER3 PRR5 PRR5-ARHGAP8 PRRC2B PRRT3 PSAT1 PSMA3 PSMB2 PSMB7 PSMB9 PSMC1 PSMD10 PSMG1 PSPN PSTPIP2 PTCHD4 PTGES3 PTMS PTOV1 PTPRB PTPRE PTPRJ PTPRM PTPRO PTRH1 PTRH2 PTS PUDP PXN QRSL1 R3HCC1L R3HDM2 RAB11A RAB37 RAB3GAP1 RAB6A RABEPK RAD54L2 RAMP1 RANGAP1 RAP1GAP2 RAPGEF3 RARRES1 RASGEF1B RASL10A RASSF2 RB1 RBM4 RBM47 RBMS2 RBPJ REC114 RECK REDIC1 RELL1 RFTN1 RFX4 RGS18 RGS19 RGS2 RGS4 RHBDF2 RHBDL2 RIC3 RIN3 RIOX2 RIPK2 RMC1 RMND5B RNF111 RNF149 RNF175 RNF19B RNF214 RNF34 ROMO1 RPA3 RPL13 RPL13A RPL27 RPL28 RPL5 RPLP1 RPS6KA1 RPS6KA2 RRM1 RSRP1 RTN4RL1 RUNX1 RUNX2 S100PBP SAMD1 SAMHD1 SAMTOR SARAF SASH1 SASH3 SAXO2 SBDS SCAF11 SCAI SCAND1 SCARB2 SCARF1 SCART1 SCG5 SCMH1 SCML1 SCN1A SCRN3 SCUBE3 SDCBP SDHAF1 SECISBP2 SEH1L SEM1 SEMA3A SEMA4A SEMA4C SEMA4D SEPTIN10 SERF2 SERPINB1 SERPINB9 SERPIND1 SERPINH1 SESN3 SETDB2 SF3B3 SFXN2 SFXN3 SGCE SH2D3C SH2D4B SH3BGRL3 SH3PXD2B SH3RF3 SH3TC1 SHLD1 SHOC1 SIGLEC10 SIGLEC9 SIN3A SINHCAF SIPA1L1 SIRPB2 SKA2 SLBP SLC12A9 SLC1A3 SLC20A2 SLC24A1 SLC25A12 SLC25A19 SLC25A30 SLC25A37 SLC25A39 SLC25A45 SLC25A53 SLC26A5 SLC2A5 SLC30A4 SLC30A5 SLC35D4 SLC35G2 SLC38A11 SLC39A7 SLC43A2 SLC45A1 SLC45A4 SLC4A8 SLC50A1 SLC51A SLC5A9 SLC60A1 SLC6A16 SLC7A11 SLC7A6 SLC7A7 SLC9A6 SLCO2B1 SLFNL1 SMAD1 SMAGP SMG7 SMIM19 SMIM29 SMIM35 SMURF1 SNAP23 SNCAIP SNCG SNRPD1 SNUPN SNX3 SNX31 SNX8 SOD1 SORBS1 SOS1 SOX9 SP100 SPACDR SPARCL1 SPART SPATA1 SPATA21 SPATA6 SPDYE1 SPDYE2 SPDYE2B SPDYE3 SPDYE5 SPECC1 SPG7 SPINDOC SPINT1 SPINT2 SPMIP2 SPOPL SPR SPRED1 SPRTN SPTLC2 SPTSSB SQSTM1 SRGAP1 SRGAP2 SRGAP2B SRGAP2C SRGAP3 SRSF2 SRSF6 SRSF7 SSC4D SSH2 SSPN SSR1 SSR3 ST13 ST6GAL1 STARD9 STAU1 STEAP2 STIM1 STIP1 STK24 STK32C STMN3 STN1 STOM STOML1 STPG2 STPG4 STS STX12 STXBP2 STXBP3 SUCLA2 SUGT1 SULT1C2 SUMF2 SUPT6H SUSD6 TAC4 TACC1 TADA2A TAF1 TAF4B TANK TAPBPL TBC1D10A TBC1D14 TBC1D16 TBC1D19 TBC1D5 TBC1D8 TBC1D9 TBKBP1 TBL1XR1 TBXAS1 TCEAL9 TCF7 TCF7L1 TCHP TCP1 TCTN3 TECR TEFM TESC TESPA1 TEX14 TFCP2 TFEB TG TGFB1 THNSL1 TIMM17A TK2 TLE3 TLR2 TM7SF3 TM9SF3 TMEM106A TMEM121B TMEM128 TMEM129 TMEM131 TMEM131L TMEM163 TMEM243 TMEM266 TMEM39B TMEM62 TMEM87A TMX4 TNFSF10 TNFSF14 TNS2 TOB1 TOB2 TOM1L1 TOP3A TOP6BL TOX4 TPM3 TPP1 TPPP TPT1 TRA2A TRAF6 TRAFD1 TRAK1 TRANK1 TRAPPC10 TRIB1 TRIM13 TRIM22 TRIM26 TRIM28 TRIM5 TRIO TRIP12 TRMT10B TRNT1 TRPM2 TSC22D2 TSHZ1 TSPAN14 TSPAN15 TSPAN16 TSPYL2 TSPYL4 TSTD2 TTC13 TTC28 TTI2 TUBGCP2 TUBGCP5 TUT7 TVP23A TVP23B TWIST2 TXNDC11 TXNDC15 TXNIP TYMP TYW1 TYW1B UBASH3B UBB UBC UBE2B UBE2D1 UBE2D2 UBE2D3 UBE2E2 UBE2O UBL3 UBR2 UBTD2 UBXN8 UCK2 UEVLD UGDH UIMC1 UNC80 UNC93B1 UPF3A URI1 UROS USF3 USHBP1 USO1 USP14 USP21 USP42 USP43 USP46 USP47 USPL1 UTP18 UTP4 UTY VAPB VARS2 VASN VAT1 VDAC3 VEZT VGLL4 VKORC1L1 VMP1 VOPP1 VPS13B VPS13C VPS16 VPS41 VPS50 VPS51 VRK2 VSIR WAC WDFY2 WDFY3 WDR12 WDR20 WDR3 WDR43 WDR6 WDR73 WHRN WIPF3 WNT5A WSB1 WWOX XPO1 XXYLT1 XYLB YAP1 YPEL1 YRDC YTHDC1 ZBED4 ZBTB48 ZC3H11B ZC3H12D ZCWPW1 ZEB1 ZFAND2A ZFR ZKSCAN1 ZKSCAN4 ZMAT3 ZNF112 ZNF136 ZNF142 ZNF146 ZNF185 ZNF2 ZNF213 ZNF302 ZNF335 ZNF414 ZNF430 ZNF449 ZNF490 ZNF565 ZNF595 ZNF609 ZNF627 ZNF638 ZNF682 ZNF7 ZNF706 ZNF710 ZNF800 ZNF821 ZNG1E ZNHIT6 ZP3 ZRANB3 ZSCAN21 ZSWIM6

Column: 41467_2023_37437_MOESM13_ESM.xlsx-j_Microglia_APOE-Unnamed_0; 41467_2023_37437_MOESM13_ESM.xlsx-j_Microglia_APOE-gene
Caption: each cell type. Conversely, TREM2 samples have more overexpressed than underexpressed genes (Supplementary Datasets **10**)  Supplementary Dataset 10
Genes (315): ABCC4 ABCF1 ABLIM1 ACTR1B ADAMTS17 ADARB2 ADGRB3 AGO3 ALDH18A1 AMMECR1L ANKRD17 APBA3 ARHGEF10L ARL8B ARMH1 ASAP1 ASCC3 ASL ATP6V0D1 BACH2 BCL2L1 BCO2 BEND6 BICDL1 BID BLVRA BLVRB BRIX1 BRPF3 C19orf25 CAB39 CACNA2D3 CANX CARNMT1 CARS1 CBFA2T3 CBFB CCDC12 CCDC137 CCDC167 CCND1 CCND3 CD151 CD58 CDK17 CDK2 CEND1 CFAP74 CLEC11A CLEC17A CLPTM1 COA6 COL5A1 COPB2 COQ5 CSF2RA CSGALNACT1 CSTF2 CTSK CTTNBP2 CTU1 CUL3 CYRIB DAXX DCAF13 DDX10 DDX31 DDX6 DENND1C DET1 DGAT1 DLG2 DNAJC2 DNAJC3 DPP3 E2F4 E2F6 ECSIT EHD4 ELMO1 EMC1 EMC8 ETHE1 ETS1 EVI5L FAM177B FARP1 FARSB FBXO31 FERMT3 FKBP5 FOXP2 FPGS FRMD4A FUCA2 GATAD2A GBA2 GBF1 GMEB1 GNB1 GNL3 GOLGA8B GORASP2 GPR137 GREM1 GTF2F1 GTPBP4 H2BC11 HAUS1 HAUS5 HCFC2 HCN1 HSPA1A HSPA1B HSPA5 HTR7 ID2 IL13RA1 IL21R INTS12 IPO7 IPPK IRAK3 IRF5 ITGAM ITGB2 JMJD4 KAT5 KATNA1 KATNIP LCOR LGALS3 LRPAP1 LRPPRC LSAMP LSG1 LTBP2 LYRM4 MAGI2 MANF MAPK10 MCCC2 MECR METTL16 MMGT1 MPDU1 MRPL34 MSH6 MTHFD2 MYOF NBEAL2 NBPF3 NDUFAF4 NEK6 NETO1 NFATC2 NFKBIB NHSL1 NIFK NKAIN2 NKAIN3 NKAPD1 NLRP1 NOMO1 NOP56 NPRL2 NR3C1 NUP153 OPA3 OSTC P4HB PCYT1B PDCD11 PDE3B PDPN PEX10 PGAP6 PHAX PHB1 PICK1 PLAU PLBD2 PLCXD3 PLEK PLK2 PLPBP PLPP5 PMM2 PNP POFUT2 POLR1C POLR3B POLR3C PPIL1 PPM1G PPP1R14B PPP1R7 PPP2R2B PPP2R5B PRDM11 PRICKLE3 PRKCE PRKN PSMA1 PSMD14 PTPRB PTPRE PUM3 PUS1 QPCTL QRICH2 QSOX2 RAB22A RAB39A RAB7A RAF1 RANGRF RBMS3 RCL1 REXO4 RFWD3 RFX2 RHBDF2 RMDN3 RNASE10 RNF126 RNF185 ROR1 RPF1 RPF2 RPIA RPN2 RPS6KB2 RRP12 RRP15 RTF1 RUVBL1 SAE1 SART3 SCAMP3 SCIN SDF2L1 SDF4 SDR39U1 SEC16A SEC23B SEL1L3 SELENOS SETD5 SF3A3 SF3B5 SIRT7 SLC13A3 SLC16A1 SLC16A7 SLC25A13 SLC39A14 SLC52A2 SLC7A1 SMAD3 SMC3 SNCB SNRPC SPPL2A SQOR SSR2 STARD13 SUPT16H SURF4 SUSD1 SV2B SWI5 TAGAP TARS1 TBC1D2 TBC1D20 TGS1 TIMM9 TMC6 TMC8 TMEM87A TMX4 TNXB TOP3B TRAF3 TRAF7 TRERF1 TRIM44 TSEN54 TSHZ3 TSPAN17 TUBGCP4 UBA2 USP53 UTP14A UTP4 VARS1 VCF1 VPS16 VPS25 VPS37C ZBTB7B ZFP36L1 ZMYM2 ZNF121 ZNF22 ZNF317 ZNF324 ZNF473 ZNF512 ZNF525 ZNF787 ZNF79 ZNF804B ZUP1

Column: 41467_2023_37437_MOESM13_ESM.xlsx-k_EN_sADvsCO-Unnamed_0; 41467_2023_37437_MOESM13_ESM.xlsx-k_EN_sADvsCO-gene; 41467_2023_37437_MOESM16_ESM.xlsx-d_sADvsCO_geneOverlaps-EN
Caption: each cell type. Conversely, TREM2 samples have more overexpressed than underexpressed genes (Supplementary Datasets **10**)  Supplementary Dataset 10
Genes (5): CCER2 DACT3 TUBB2B UTY ZNF90

Column: 41467_2023_37437_MOESM13_ESM.xlsx-l_EN_TREM2vsCO-Unnamed_0; 41467_2023_37437_MOESM13_ESM.xlsx-l_EN_TREM2vsCO-gene
Caption: each cell type. Conversely, TREM2 samples have more overexpressed than underexpressed genes (Supplementary Datasets **10**)  Supplementary Dataset 10
Genes (141): ABTB3 ACADL AIM2 ALDH1L1 ANGPT1 ANKS1A ANOS1 ARGLU1 ARHGAP18 ARHGAP42 ARRDC1 ATAT1 BEST1 BMP6 BMPR2 C1QTNF1 C1QTNF2 C2orf68 CAPS CBY1 CCDC78 CCDC91 CCER2 CFAP119 CFLAR CHP1 CHRNA7 CHRNB3 CHST8 CNTLN CNTNAP4 COL9A1 DCTN1 DHRS13 DIO2 DLX5 DNAAF10 DOCK10 DRC1 DUS2 ECSIT EFTUD2 EGFR ENTPD5 ERBB4 EXOC6B F11R FAM76A FAT4 FCHSD2 FLYWCH2 FN3K G6PC3 GATD1 GNG12 GPATCH1 H1-4 HAPLN1 HEG1 HMGN2 HPSE2 IDNK IL10RB IL17RB INPP4B KCNJ3 KLF15 L2HGDH LCN12 LDLRAP1 LGR5 LYPD1 MEI1 MSR1 MT-CYB MYO5B MYOM1 NDNF NINL NLRP3 NPIPA7 NPR3 ORC3 PABIR3 PCDHB14 PELI2 PGAP2 PINX1 PLIN3 PNPLA5 PPP1R1C PRLHR PRR22 PTHLH RAB3IP RABEPK RALGPS2 RBMX2 RENBP RGS12 RGS22 RHCE RPL3 RXRG SAMD10 SEMA4G SFRP1 SGSH SH2B1 SLC10A4 SLC25A48 SLC26A3 SLC7A2 SLC9A9 SMN1 SRL SULT1A2 TAFA4 TCN2 TRPC4 TSLIG1 TSSK3 TTC28 UBE3B USP3 VWA5A WWC2 XAB2 YES1 ZBED3 ZBTB47 ZCCHC10 ZFAND4 ZNF18 ZNF316 ZNF385D ZNF536 ZNF541 ZNF587 ZNF846 ZP3

Column: 41467_2023_37437_MOESM13_ESM.xlsx-m_EN_ADADvsCO-Unnamed_0; 41467_2023_37437_MOESM13_ESM.xlsx-m_EN_ADADvsCO-gene
Caption: each cell type. Conversely, TREM2 samples have more overexpressed than underexpressed genes (Supplementary Datasets **10**)  Supplementary Dataset 10
Genes (700): ABHD11 ACACA ACBD3 ACTR3B ACYP2 ADAMTS2 ADAT2 ADCYAP1 ADGRE3 ADM5 ADRA2A ADRA2C AEBP2 AFAP1 AGAP4 AGAP5 AGAP6 AGO1 AGO4 AHI1 AHNAK AK8 AKR1B1 AKR7A3 ALDH1L1 ALG8 AMDHD2 ANKEF1 ANKFN1 ANKH ANKMY1 ANKRD12 ANKRD13C ANKRD49 ANLN ANXA4 AP1S3 APLF ARAP1 ARAP3 ARID3B ARID5A ARIH2 ARK2C ARL13B ARRDC1 ARSG ASCC2 ASIC1 ASIC4 ATAD3A ATG10 ATP7B ATR ATXN3 AZU1 B3GAT2 BAD BBOF1 BCAS3 BCL2L13 BCL2L2 BCO1 BDH1 BDNF BICRAL BMPR1B BORCS5 BRAF C10orf143 C16orf89 C1orf54 C2orf72 CABCOCO1 CACNB2 CADM3 CAPZA1 CAT CATSPER2 CAVIN4 CBARP CBFA2T2 CBY1 CCDC142 CCDC171 CCDC178 CCPG1 CCZ1B CD44 CD81 CDC123 CDC14A CDC14B CDC25B CDC42EP4 CDCP1 CDH20 CDH23 CDK18 CDK5RAP1 CDKN2AIP CELF4 CENATAC CES2 CES4A CFAP92 CHADL CHAF1B CHFR CHID1 CHKA CHST2 CIP2A CKMT1B CLTB CMC2 CNPY4 COG8 COL20A1 COMMD1 COQ4 COX7A2L CRLF3 CRLS1 CRTAP CRYL1 CTDSP2 CWF19L1 CXCL13 CXXC4 DAP3 DAXX DCK DCLK1 DCLK2 DCT DDN DDX55 DEF6 DEK DET1 DGKD DGKQ DHDDS DHRS1 DHTKD1 DHX33 DIAPH2 DLK2 DMAC2L DMGDH DMRTC1B DNAAF1 DNAJA1 DPF1 DRC1 DST DTNB DTWD2 DUSP4 DYNLT5 ECHDC1 EDA EDDM13 EFHB EFR3B EHD1 EIF1AX EIF3G EIF4G3 ELAC2 ELP6 EME2 ENDOV ENHO ENTPD5 EPHA10 EPHX2 ERCC1 EVA1C EVI5 FAAH FAM222A FAM234A FAM76A FAM78A FAM78B FANCA FANCD2 FANCG FBXO16 FBXW7 FFAR4 FGF2 FGF7 FIRRM FLYWCH2 FNBP4 FOXO6 FRMD6 FSIP2 FTCD FTCDNL1 FUT2 FUT9 FYCO1 G6PC3 GABARAP GABARAPL2 GABRR1 GALNT11 GALNT12 GALNT17 GAPVD1 GAS2L3 GATAD2B GBA1 GCKR GEMIN8 GFAP GIPC1 GIT2 GJB6 GK5 GMDS GOLGA8A GOLGA8B GOLT1B GON4L GOSR1 GPATCH2 GPRIN1 GRAMD1A GRIA3 GRIN2C GRIPAP1 GRK4 GRK6 GSTA4 GTF2H1 GTF2IRD2B GTF3C2 GUSB GYG2 H1-4 H2AZ2 H4C3 HABP4 HACD1 HAPLN3 HARS1 HCN4 HCRTR2 HDAC8 HGSNAT HIF3A HLA-DMA HMG20B HMGA1 HNRNPL HP1BP3 HPCAL4 HRH3 HSD17B12 HSD17B14 HSPA8 HTR4 ICA1 ICA1L IDNK IL10RB IL6R INPP5B IQCK IRS2 ISG20L2 ITPA JARID2 JMJD1C JUN KBTBD6 KCNG3 KCNH6 KCNJ9 KCNK12 KCNK4 KCTD13 KCTD20 KIF21B KIF9 KLF15 KLHDC10 KLHL27 L2HGDH LAMB1 LAMB2 LARP1B LARP4B LAT LATS1 LDB2 LDLRAP1 LENG9 LETM2 LIN28B LIN52 LIN7C LITAF LMF2 LOC102724023 LPXN LRP5 LRRC61 LRRIQ4 LUC7L LURAP1 LUZP2 MAFK MAK16 MAMDC4 MAP3K6 MAPK8IP2 MCEE MCF2L2 MDM4 MED16 MESP1 METTL22 MIF4GD MINDY1 MLXIPL MMP15 MORN4 MPPED2 MROH8 MS4A13 MSANTD3-TMEFF1 MT-ND2 MTA3 MTFMT MTOR MXD4 MYL11 MYL5 MYO5C NACAD NACC2 NALF2 NANS NBL1 NBPF11 NBPF12 NCAPH2 NDUFB1 NES NFASC NFATC2IP NFS1 NGB NHERF1 NIPAL2 NIPSNAP2 NKD1 NME5 NOD1 NOL9 NOP2 NOX4 NOXA1 NPEPL1 NPIPB11 NPIPB13 NPIPB4 NQO2 NR4A3 NUDT4 NUP85 NUP93 NVL OLFML2B OPRK1 ORAI2 OSBP OSGEP OSMR PAAF1 PAFAH1B3 PAK3 PALM2AKAP2 PAM PAMR1 PCBD2 PCDH10 PCDHB14 PCDHB4 PCED1B PCNX2 PCSK5 PCYOX1L PCYT1A PDCD2L PDE10A PDPR PDZD2 PDZD4 PEA15 PEBP4 PECAM1 PFKFB1 PGAM5 PHACTR4 PHF3 PHF7 PI16 PIF1 PIGB PIGL PINX1 PIP5K1A PISD PKD1 PKD2 PLAG1 PLCE1 PLCG2 PLIN3 PLPP7 PLXNC1 PMS2 PNKP PNMA3 PNRC1 POFUT2 POLR2E POLR3C POM121 POM121C PPARA PPFIBP2 PPIH PPP1R1A PPP1R9A PPP6R2 PRDM16 PRDM5 PREP PRIMA1 PRKN PRKX PRLR PRPS1 PRR22 PSD2 PSEN1 PTCH2 PTPN9 PUS1 PXYLP1 PYCR3 PYGO1 QRICH1 QTRT1 QTRT2 RAB1B RAB3D RAB6B RABEPK RAD54L2 RAPGEFL1 RASGEF1B RBKS RBM3 RBM4 RBM6 RBMS2 RCAN3 RCC1L RCL1 RELA RELB REPS1 RFLNA RFX8 RGL1 RGP1 RGPD8 RGS9 RHCE RHOT2 RIN1 RIN3 RINT1 RIPK1 RMND5B RMP64 RNF152 RNF19B RNF38 RNF5 ROMO1 RPL13 RPL13A RPL3 RPLP1 RPRD2 RPRM RPS13 RPS18 RPS19 RPS27 RPS5 RPS6KB1 RSPO3 RTP5 SAMD13 SAP130 SAP30BP SARM1 SCAI SCARF1 SCART1 SCFD2 SCIMP SECISBP2 SELENOW SEMA7A SENP2 SGCZ SGTA SH3D19 SH3PXD2B SH3RF2 SHC3 SHISA4 SHISA6 SHLD2 SIL1 SIRT2 SLC12A8 SLC13A3 SLC16A10 SLC16A6 SLC17A5 SLC17A9 SLC25A29 SLC25A37 SLC26A3 SLC27A6 SLC31A1 SLC35D4 SLC35G2 SLC38A7 SLC60A2 SLC68A1 SLC6A13 SLC6A20 SLC6A9 SMIM8 SMN1 SMN2 SMTN SMYD1 SMYD3 SNN SNTB2 SNTG1 SNX31 SOBP SOHLH1 SOWAHA SOX6 SPATA31H1 SPATA7 SPDYE16 SPDYE5 SPMIP2 SPMIP7 SPON2 SPPL2B SPRY4 SRGAP2B SRGAP2C SSBP2 STAC3 STAT4 STN1 SUGP1 SULT1A1 SULT1A2 SUMF1 SUMF2 SUPT3H SUSD5 SYT11 SYT12 TAMM41 TAP1 TARBP1 TATDN3 TBC1D19 TBC1D3L TEC TECPR2 TEDC1 TENM1 TFCP2 TFEB TGOLN2 TIGD5 TIMM23B TLCD3B TM7SF2 TM7SF3 TMC5 TMC7 TMCC1 TMEM120A TMEM132E TMEM134 TMEM143 TMEM203 TMEM231 TMEM86B TNFRSF14 TNRC6A TOB1 TPPP TRAF3 TRIM25 TRIM9 TRIP4 TRMT1 TRMT61B TSC22D3 TSLIG1 TSSK3 TTC12 TTC8 TVP23A TXNDC15 TYW1 TYW1B UBAP2 UBE2G1 UBE2QL1 UBIAD1 UBQLN4 UNC5C UNC79 USP18 USP4 VCL VEZT VMP1 VPS35L VPS37D VWA5B2 WBP1L WDR93 WDR97 WFIKKN1 WIPF2 WNK3 WNT2 WNT4 WTIP WWC1 WWC3 WWP2 YBEY ZBTB45 ZC3H12D ZCCHC9 ZFAND4 ZFP14 ZFP64 ZFPM2 ZNF140 ZNF16 ZNF18 ZNF215 ZNF235 ZNF254 ZNF280C ZNF441 ZNF449 ZNF488 ZNF490 ZNF496 ZNF541 ZNF562 ZNF563 ZNF587 ZNF596 ZNF609 ZNF691 ZNF707 ZNF721 ZNF90 ZSCAN1

Column: 41467_2023_37437_MOESM13_ESM.xlsx-n_EN_ADADvssAD-Unnamed_0; 41467_2023_37437_MOESM13_ESM.xlsx-n_EN_ADADvssAD-gene
Caption: each cell type. Conversely, TREM2 samples have more overexpressed than underexpressed genes (Supplementary Datasets **10**)  Supplementary Dataset 10
Genes (302): ABCG2 ABLIM1 ACRBP ACTR1B AFAP1 AGAP4 ANKRD12 AOAH ARHGAP26 ARHGAP5 ART3 ASIC4 ASXL1 ATP6V1C2 ATP8B4 B4GALT1 BCL2L13 BCL9 BMPR1B BOK BORCS5 C2orf92 C5orf34 CALN1 CAT CBR3 CCDC57 CCDC88C CCZ1B CDH13 CDH9 CDK18 CDKN2AIP CERKL CHAF1B CHFR CHRFAM7A CLBA1 CMC2 CNN3 CNNM4 CNTNAP3 COL28A1 COMMD1 CRACDL CRHR2 CRLS1 CYFIP1 DAB1 DACH1 DDN DGKB DGKK DHTKD1 DHX35 DIAPH2 DOCK9 DPH1 DST DTWD2 DZIP1L ECHDC2 EDA EDNRB EIF3G ELAVL2 ELP6 EMCN EML6 EPHX2 FAM111A FAM234A FANCM FAT3 FGF9 FHIP1A FNBP1L FOXO6 FOXP2 FRMD5 FSTL5 GABRR1 GALNT2 GCKR GDPD1 GEN1 GLE1 GNAO1 GOLGA8B GREB1L GRHL1 GRM3 GTF2H2 GUCY2C H4C5 HACD1 HGSNAT HHAT HIBCH HNRNPL HPCAL4 HRH3 HS6ST3 HSD17B14 HSP90AB1 HTR4 ICA1 IGSF5 IL10RB IL17RC IL6R IMPA2 INSYN2B JAK2 JARID2 KCNAB1 KCTD1 KIAA2012 KIF26B KMO KYAT1 KYAT3 LAMB1 LAMB2 LCLAT1 LGALS9 LOXL1 LRRC37A LRRC43 LRRC63 LRRFIP1 LRRFIP2 LUZP2 MAMDC4 MAN2C1 MAPRE2 MATN4 MBOAT2 MED16 MEIS2 METTL24 MEX3A MICA MIIP MPP7 MPPED2 MRNIP MS4A13 MS4A14 MTFMT MYH3 MYL11 MYORG NAGPA NBPF11 NBPF12 NCF1 NEBL NEDD4L NES NFATC2IP NIPAL2 NKD1 NLK NLRX1 NPIPB11 NPIPB13 NPIPB4 NSUN3 NT5M NTRK3 NTSR2 NUDT4 NUP93 NUSAP1 OGFOD3 PAM PCBD2 PCLO PDE1C PDPR PDZD2 PGGHG PHF3 PKIG PLAT PLIN3 PPARGC1A PRKCA PRLR PRR22 PTCH2 PURB PXYLP1 RABEPK RABL2A RAPGEF3 RAPGEF5 RASGEF1B RBKS RCL1 RCOR1 REPS1 RFX8 RGL3 RHOC RHOT2 RMND5B RNF115 RNF152 RNFT1 RPRD1B RPRM RPS18 RPS6KB1 RSPO3 RTP5 RYR3 S100Z SAMD13 SAMD5 SCD5 SCIMP SEMA3C SEMA3E SERPINB8 SFI1 SH3PXD2B SH3RF2 SIN3A SIPA1 SIPA1L1 SLC12A8 SLC25A17 SLC26A3 SLC35D4 SLC6A7 SLC71A1 SMCO4 SMYD3 SNTB2 SNTG1 SOX2 SOX7 SPDYE5 SPR SRGAP2 SRGAP2B SRGAP2C SRSF12 STXBP6 SUSD5 SYT12 TADA2A TANC2 TANGO2 TARBP1 TATDN3 TENM1 TIGD1 TLE1 TMCC1 TMCO4 TMEM132E TMEM178B TMEM231 TMEM44 TMTC2 TNRC6A TRIM9 TRMU TRPV4 TSSK3 TSTD3P TTC12 TTC28 TTC38 TTC39C TTC8 TYW1 TYW1B VCAN VCL VPS45 VWA3A VWA5B2 YWHAG ZBED4 ZFPM2 ZNF16 ZNF19 ZNF254 ZNF440 ZNF490 ZNF491 ZNF496 ZNF497 ZNF541 ZNF563 ZNF609 ZNF704 ZNF76

Column: 41467_2023_37437_MOESM13_ESM.xlsx-o_EN_APOE-Unnamed_0; 41467_2023_37437_MOESM13_ESM.xlsx-o_EN_APOE-gene
Caption: each cell type. Conversely, TREM2 samples have more overexpressed than underexpressed genes (Supplementary Datasets **10**)  Supplementary Dataset 10
Genes (704): ABCA2 ABCA7 ABHD12B ACOT11 ACP6 ACSS3 ACTB ACTR3B ADAM12 ADAM15 ADAM22 ADAM23 ADAMTS2 ADAMTS3 ADD3 ADGRB1 ADGRB2 ADGRL1 ADGRL3 ADK ADRA1B AFDN AFMID AGFG1 AHDC1 ALDH1A1 ALDH1A2 AMN1 ANKH ANKMY2 ANKRD12 ANKRD27 ANKS1B ANO4 ANO5 ANOS1 ANTKMT ANXA6 AP2A2 APH1B APTX ARC ARF1 ARFGEF2 ARHGAP18 ARHGEF11 ARHGEF12 ARHGEF3 ARHGEF6 ARMC9 ARMH1 ARPC5L ARPP19 ART3 ASPH ASXL3 ATCAY ATG4C ATG5 ATP5F1B ATPAF2 ATXN7L1 ATXN7L3 B4GALNT3 BAHD1 BASP1 BCAS3 BCL2L13 BICC1 BICRAL BIN1 BMAL1 BRINP2 BRIP1 BRSK2 BTBD19 C2CD4C C8orf34 CA13 CA3 CACNA1E CACNA1I CACNA2D3 CACNB1 CACNB2 CACNG8 CADPS2 CALM1 CAPS2 CARM1 CCDC85A CCDC91 CD36 CDHR3 CDIP1 CDKL1 CDKN1A CELF4 CELF5 CEP126 CEP128 CERS5 CFL1 CHD3 CHD5 CHI3L1 CHST11 CIT CLASP2 CLCN7 CLIC5 CLSTN2 CLTA CMIP CNKSR2 CNKSR3 CNNM2 CNTLN CNTN1 CNTNAP4 COG2 COG5 COL16A1 COL26A1 COL5A3 COLGALT2 CPNE5 CPNE6 CPNE8 CRACDL CRB1 CRIP2 CRISPLD1 CRPPA CRYL1 CSMD1 CSRNP1 CTDSPL CTIF CTNNA2 CTNNA3 CTNND2 CTSF CXXC4 CXXC5 CYP46A1 DCAF6 DCLK1 DCX DENND1A DENND5A DERA DGKZ DHRSX DISP3 DIXDC1 DLG2 DLGAP1 DNA2 DNAH7 DNAJB5 DNMT3A DOC2B DOK6 DOT1L DPF3 DPT DRC8 DTNB EEF1A1 EEF1A2 EFHD2 EFNA3 EFR3B EGR3 EIF1 EIF4A1 EIF5A ELL2 ELMOD3 ELOB ELOVL4 ENO1 ENTREP2 EPB41 EPHX4 EPN2 ESR2 ESRRG ESYT2 ETS2 EVI5 FAM13C FAM184A FAU FBXO17 FGD4 FGF12 FGF14 FGFR1 FIGN FLRT2 FMN1 FMNL3 FNBP1L FOXJ2 FRMD4A FSTL3 FZD3 GAB1 GABRA3 GABRA5 GABRB1 GABRB2 GABRG2 GABRG3 GALNT14 GALNT17 GARNL3 GATAD2B GATB GFRA1 GHR GMDS GNG4 GNG7 GPR153 GPR155 GPR158 GPR3 GPR68 GPRIN1 GPX4 GRAMD1B GREM2 GRIA1 GRIA2 GRIA3 GRID2 GRID2IP GRIK2 GRIK3 GRIN1 GRIN2B GRIP2 GRK3 GRM3 GRM4 GRM5 GTF3C1 GUK1 H3-3B H6PD HAGHL HDGFL3 HEATR4 HECTD2 HERC4 HGF HIC2 HIPK2 HLA-C HMGA1 HMGCLL1 HMGN5 HNRNPLL HPCAL4 HRH1 HRK HS3ST2 HS3ST4 HSP90AB1 HSPG2 HTR1E ICAM5 ID2 IFT88 IGF1R IGSF21 IGSF22 IGSF9B IL17RC IL1RAPL1 IL1RAPL2 IL34 INPP4B INTS6L IP6K1 IQSEC3 ITGA9 ITPR1 ITPR2 ITPRIP JDP2 JUND KANSL1 KATNAL2 KCNC3 KCNIP4 KCNK2 KCNK6 KCNMA1 KCNQ2 KCNT2 KCTD8 KDM2B KDM5C KDM6B KDM7A KIAA0513 KIAA1671 KIF1A KIRREL1 KITLG KLF10 KLF12 KLKB1 KREMEN1 KSR2 KYAT1 LAMA2 LAMB3 LIN7A LMO3 LNX1 LRBA LRCH1 LRFN2 LRRC7 LRRFIP1 LRRK1 LRRTM4 LSM11 LSS LTBP4 LURAP1 LURAP1L MAFK MAMDC2 MAN1C1 MAP1LC3A MAP1S MAP2K6 MAP3K5 MAP7 MAPRE3 MARK1 MAST1 MAST3 MAST4 MBNL1 MCCC1 MCCC2 MCRIP2 MED12L MEF2C MEGF11 MEIS3 MFSD11 MGAT3 MGRN1 MIA2 MIDN MIPEP MKNK1 MKNK2 MLEC MLLT10 MMP17 MPHOSPH9 MPRIP MROH1 MRPS18C MRTFB MTERF1 MXD1 MYH9 MYO9B NAALAD2 NAIP NAPA NAPEPLD NAV3 NBAS NBEA NBPF11 NCDN NCEH1 NDUFS2 NECAB1 NECTIN1 NEGR1 NEURL1 NHS NIM1K NLK NME5 NMNAT2 NNT NPIPB5 NPTXR NR6A1 NRIP3 NRSN1 NRXN3 NSF NSG1 NSMCE2 NUDT3 NUMB OLFM2 OLFM3 OPCML OR2L5 OSBPL10 OSBPL1A OSBPL3 OSTF1 OXNAD1 OXR1 P2RX6 P4HA2 PABPC4 PAK1 PALLD PAPSS1 PCBP3 PCCA PCDH7 PCSK2 PDE1A PDE2A PDE4A PDE4DIP PDGFB PDS5B PDXDC1 PEBP1 PFDN2 PFKM PHACTR1 PHF14 PHF24 PHLDB1 PIAS1 PICALM PIM3 PIP5K1B PIP5K1C PIR PLAGL1 PLBD2 PLEKHA1 PLEKHA5 PLEKHM2 PLK3 PLPPR3 PMEPA1 PPDPF PPFIBP1 PPP1R13B PPP1R14C PPP1R15A PPP1R16B PPP1R21 PPP2R1B PPP2R2B PPP3CA PRDX1 PRELID1 PRELID2 PRELID3A PRKAB2 PRKACA PRKAR2B PRKD1 PRUNE2 PSD3 PSMB2 PTGR1 PTMA PTPN1 PTPN14 PTPN2 PTPRF PTPRM PTPRN PURG PXYLP1 R3HDM1 R3HDM4 RAB15 RAB37 RAB40C RABGAP1 RAD51B RAD9A RAP1GAP RAPGEF5 RASA1 RASAL2 RASGEF1C RASGRF2 RASGRP1 RBFOX1 RBM14-RBM4 RELB RERG RETREG2 RFX8 RGS4 RHCG RHEB RHOA RIPOR2 RNF115 RNF170 ROBO1 RORA RPE RPN1 RPS6KA2 RPS6KA3 RRAD RRAS2 RSPO3 RSRP1 RTN1 RTN4RL2 RUNX1T1 RYBP RYR3 SAMD4A SAMD4B SAP30L SASH1 SBF1 SCN8A SDC3 SDCCAG8 SDK1 SEC14L5 SEC61B SELENOW SEMA6D SERINC3 SERPINI1 SERTAD2 SESN1 SET SFMBT2 SGMS1 SHANK1 SIK2 SIRAL2 SLA SLC10A7 SLC17A7 SLC24A2 SLC24A3 SLC25A22 SLC25A26 SLC2A3 SLC35E3 SLC38A11 SLC4A10 SLC6A17 SLC6A8 SLC7A5 SLC8A1 SLCO2A1 SLCO4C1 SLIT2 SLITRK5 SMARCA2 SMARCA4 SMG6 SMIM17 SMPD3 SMURF1 SMYD3 SNAP25 SNCA SNRPN SNTG1 SNX29 SNX32 SORBS2 SORCS3 SORL1 SOX4 SPATA2L SPNS2 SPRY2 SREBF2 SRGAP1 SRRM3 SSR1 ST8SIA1 STARD9 STAT4 STK32C STK38 STK40 STMN4 STX1A STX1B STYK1 SUCLG2 SULT1A1 SUMO3 SUPT5H SYN1 SYN2 SYNE1 SYT12 TADA2A TAF13 TAGLN3 TAMALIN TAMM41 TANGO6 TAPBP TBC1D25 TBL1XR1 TEF TENM4 TESC TESK1 TESPA1 TET3 TFDP2 TGFBR3 TIMP1 TJP1 TLE3 TLN2 TM7SF3 TMBIM6 TMEM120B TMEM131L TMEM132D TMEM143 TMEM192 TMEM232 TMEM233 TMEM268 TMEM63B TNRC6A TOLLIP TOP6BL TP53I11 TPCN1 TPK1 TRERF1 TRHDE TRIM14 TSEN15 TSPAN17 TSPAN2 TTC21A TTC6 TTN TWIST2 TYRO3 TYW1 UBA3 UBASH3B UBE2Q1 UBE3D UCHL1 UCHL3 UGGT2 UGP2 UNC5B UNC80 USH2A USP33 USP35 USP45 USP46 VGF VPS9D1 VSIG10 VSTM2L WDR25 WIPF3 WWC2 XKR4 XKR6 XPNPEP1 XYLT1 YIPF7 YJEFN3 YPEL1 YWHAE YWHAG ZBTB16 ZFYVE21 ZMIZ1 ZNF248 ZNF385B ZNF407 ZNF692

Column: 41467_2023_37437_MOESM13_ESM.xlsx-p_IN_sADvsCO-Unnamed_0; 41467_2023_37437_MOESM13_ESM.xlsx-p_IN_sADvsCO-gene
Caption: each cell type. Conversely, TREM2 samples have more overexpressed than underexpressed genes (Supplementary Datasets **10**)  Supplementary Dataset 10
Genes (118): ABCG1 ACACA ADCK5 ALDH5A1 ANKMY1 ATAT1 ATOH8 AZU1 B3GNT2 B9D1 BICDL2 BTRC C2orf68 CAPS CATSPERZ CBY1 CCDC78 CCER2 CCR10 CDS2 CHP1 CLDN15 COQ4 CTCF CYB5R3 DACT3 DGAT2 DRC1 DTX1 DUSP4 DYNC2LI1 EDIL3 EIF3CL EIF3L ENTPD5 ERVMER34-1 FBXW12 FCHSD1 FLYWCH2 FN3K GEMIN8 GREB1L GSTCD HBEGF IDNK IL17RB IMPG1 ITIH6 KCNH6 LARP4B LCN12 LDLRAP1 LIPE LRRC61 MAB21L3 MDGA1 MDM4 MOV10L1 MTOR MYO7A MYT1 NDUFB1 NHERF2 NLN NOL10 OPN4 ORC3 PABIR3 PALLD PALM2AKAP2 PCDHB14 PCYOX1L PDE10A PHKG1 PIK3C2B PLAG1 PNPLA5 PRDM5 PREX1 PRR22 PSD2 PXN RABEPK RAD21L1 RBM3 RBMX2 RGN RHCE RHEX RPS5 SARS2 SCRT1 SEMA3F SLC25A36 SMIM10L2B SOBP SPATA21 SPPL2B SRGAP3 STAG1 TAP1 TEKT5 TIGD5 TSSK3 TTC31 TUBB2B UPP1 WDR31 WNT2 XAB2 ZMIZ2 ZNF18 ZNF587 ZNF658 ZNF846 ZNF90 ZP3 ZYG11B

Column: 41467_2023_37437_MOESM13_ESM.xlsx-q_IN_TREM2vsCO-Unnamed_0; 41467_2023_37437_MOESM13_ESM.xlsx-q_IN_TREM2vsCO-gene
Caption: each cell type. Conversely, TREM2 samples have more overexpressed than underexpressed genes (Supplementary Datasets **10**)  Supplementary Dataset 10
Genes (5): ARHGAP21 KBTBD4 KCNJ14 PLEKHB1 SRRM1
